Source: Rummagene, which extracts columns of genes from supplementary tables. Genes are given as human symbols even where the study used another organism, and not in the table's order.

Genes (5): EGF, HGF, MMP2, MMP8, MMP9
Column: jcm-11-00902.nxml--Cytokine
Caption: were analyzed. An overview of differential gene expression is presented in Table 2 and **Table 3**  Differential expression of all cytokines between the preoperative and postoperative peripheral blood samplesMMP-2PDGF-BBHGFMMP-9EGFMMP-8D-dimerProlactin

Paper: PMC8878690
